Gene lists read by software from the paper's tables and supplementary files (Rummagene). Names were converted to human gene symbols, whatever the organism studied; row order is not kept.

Genes (1223): A1BG A2M AARS1 ABCB6 ABHD10 ABI1 ABI3BP ABRACL ACAA2 ACAN ACE ACTA2 ACTB ACTG1 ACTN1 ACTN4 ACTR2 ACTR3 ADAM10 ADAMDEC1 ADAMTS13 ADD1 ADGRF5 ADGRG6 ADH1B ADH5 ADIPOQ AFM AGR3 AGRN AGT AHNAK AHSG AIFM1 AK2 AKAP12 AKR1C3 ALAD ALB ALDH9A1 ALDOA ALOX12 ALOX5AP ALPL AMBP AMY1A ANGPT1 ANGPTL2 ANGPTL3 ANGPTL6 ANGPTL8 ANK1 ANO6 ANP32E ANPEP ANTXR1 ANTXR2 ANXA1 ANXA11 ANXA2 ANXA3 ANXA4 ANXA5 ANXA6 ANXA7 AOC3 AP1B1 AP2A1 APCS APLP1 APLP2 APMAP APOA1 APOA2 APOA4 APOA5 APOB APOBR APOC1 APOC3 APOC4 APOD APOE APOF APOH APOL1 APOM APP APRT AQP1 AQP3 ARF3 ARF4 ARF6 ARG1 ARHGAP18 ARHGDIA ARHGDIB ARL6IP5 ARPC1B ARPC2 ARPC3 ARPC4-TTLL3 ARPC5 ARRDC1 ASNS ASPN ASS1 ATIC ATP11B ATP1A1 ATP2A3 ATP2B4 ATP2C1 ATP5F1A ATP5F1B ATP5F1D ATP6AP1 ATP6V0A1 ATP6V0D1 ATP8A1 ATRN AZGP1 AZU1 B2M B3GNT2 B3GNT5 BAIAP2 BAIAP2L1 BANF1 BASP1 BCAM BCHE BIN2 BLMH BLVRB BMP10 BPIFB1 BRK1 BRMS1 BSG BST1 BST2 BTD BTK C16orf54 C19orf33 C1QA C1QB C1QBP C1QC C1QTNF9 C1R C1RL C1S C1orf56 C2 C3 C4A C4B C4BPA C4BPB C5 C5AR1 C6 C7 C8A C8B C8G C9 CA1 CA11 CA2 CA4 CA6 CALHM5 CALM2 CALML5 CALR CAMP CANX CAP1 CAPN1 CAPNS1 CAPZA1 CAPZA2 CAPZB CASP14 CASP3 CAT CAVIN2 CBX1 CBX5 CCDC47 CCL5 CCRL2 CCT2 CCT4 CCT5 CCT6A CCT7 CCT8 CD109 CD14 CD151 CD226 CD248 CD34 CD36 CD37 CD38 CD40LG CD44 CD46 CD47 CD48 CD5 CD53 CD55 CD58 CD59 CD5L CD63 CD81 CD82 CD84 CD9 CD99 CD99L2 CDC42 CDC50A CDHR2 CDK11B CEACAM1 CEACAM6 CEMIP CEP192 CES1 CETP CFB CFD CFH CFHR1 CFHR2 CFHR3 CFHR4 CFHR5 CFI CFL1 CFP CHL1 CHMP4B CHMP6 CHP1 CHST12 CIB1 CIDEB CILP CKB CLCA1 CLCN3 CLDN3 CLDN5 CLEC1B CLEC3B CLIC1 CLIC4 CLRN3 CLTA CLTC CLU CMPK1 CNN2 CNP CNPY3 COG4 COL12A1 COL18A1 COL1A1 COL1A2 COL28A1 COL2A1 COL3A1 COL4A1 COL4A2 COL5A2 COL6A1 COL6A2 COL6A3 COL6A6 COLEC10 COLEC11 COMP COPA CORO1A CORO1B CORO1C COTL1 CP CPB2 CPN1 CPN2 CPNE1 CPNE2 CPNE3 CPS1 CR1 CR2 CRISP3 CRKL CRP CRTAC1 CSRP1 CST3 CSTA CTDSPL CTSA CTSD CTSF CTSG CTSW CTTN CXCR4 CYB5R3 CYBB CYFIP1 CYRIB CYSTM1 DAAM1 DAG1 DARS1 DBH DBNL DCD DCN DCTN2 DDAH2 DDI2 DDX39B DDX46 DEFA1 DERA DHX9 DIAPH1 DMBT1 DMKN DMTN DNM1L DNM2 DPP4 DPYSL2 DSC1 DSG1 DSP DSTN DYNLL1 ECE1 ECM1 EEF1A1 EEF1D EEF1G EEF2 EFEMP1 EFNB1 EHD1 EHD3 EHD4 EIF1AY EIF2S1 EIF2S2 EIF3F EIF4A1 EIF4H EIF5A ELANE ELOB EMILIN1 EMILIN2 ENDOD1 ENO1 ENPP4 EPB41 EPB42 EPRS1 EPS8 EPX ERAP1 ERMAP ERP44 ESAM ETFA EZR F10 F11 F11R F12 F13A1 F13B F2 F2RL3 F5 F7 F8 F9 FABP4 FABP5 FAM151A FAM177A1 FAM234A FAP FAS FASN FAT1 FAT4 FBLL1 FBLN1 FBLN2 FBN1 FBXO22 FCAMR FCER1G FCGBP FCGR2A FCGR3A FCMR FCN1 FCN2 FCN3 FERMT3 FETUB FGA FGB FGFBP2 FGG FGL1 FGL2 FH FHL1 FHOD1 FKBP1A FLG2 FLNA FLNB FLOT1 FLOT2 FN1 FOLH1 FOLR1 FOLR2 FSTL1 FTL FYB1 FYN G3BP1 GANAB GAPDH GART GC GCA GCSAML GDF2 GDI1 GDI2 GFPT1 GGT1 GLB1 GLIPR2 GMFG GNA13 GNAI2 GNAQ GNAS GNAZ GNB1 GNB2 GNB4 GNG12 GNG5 GNL3 GOLM1 GOT2 GP1BA GP1BB GP2 GP5 GP6 GP9 GPI GPLD1 GPRC5B GPRC5C GPX1 GPX3 GPX4 GRAP2 GRB2 GSN GSTM1 GSTO1 GSTP1 GYPC H1-4 H1-5 H2AC4 H2BC18 H4C1 HABP2 HADHA HAPLN1 HBA1 HBA2 HBB HBD HBE1 HBG1 HEBP2 HEG1 HGFAC HINT1 HK1 HLA-A HLA-B HLA-C HLA-DRA HLA-DRB1 HMCN1 HMCN2 HMGN5 HNRNPA0 HNRNPA1 HNRNPA2B1 HNRNPA3 HNRNPAB HNRNPC HNRNPD HNRNPF HNRNPH1 HNRNPK HNRNPL HNRNPM HNRNPR HNRNPU HP HPCAL1 HPR HPSE HPX HRAS HRG HRNR HSD17B10 HSP90AA1 HSP90AB1 HSP90B1 HSPA1A HSPA4 HSPA5 HSPA8 HSPA9 HSPB1 HSPD1 HSPE1 HSPG2 HYOU1 ICAM1 ICAM2 IDH2 IFI6 IFITM2 IGF2 IGF2R IGFALS IGFBP3 IGL IGLL1 IGLL5 IGSF8 IHH IL1RAP ILF3 ILK INF2 INHBC INHBE IQGAP1 IST1 ITGA1 ITGA11 ITGA2 ITGA2B ITGA4 ITGA5 ITGA6 ITGA9 ITGAM ITGAV ITGB1 ITGB2 ITGB3 ITIH1 ITIH2 ITIH3 ITIH4 ITLN1 ITM2B JAM3 JCHAIN JUP KALRN KCTD12 KDM2B KIAA1549 KIF2A KLKB1 KNG1 KPNB1 KPRP KRAS KYNU LAMA2 LAMA3 LAMA4 LAMA5 LAMB1 LAMB2 LAMC1 LAMC3 LAMP1 LAMP2 LAMTOR5 LAPTM5 LBP LCAT LCN1 LCN2 LCP1 LDHA LDHB LDLR LEPROT LEPROTL1 LGALS1 LGALS3BP LGALSL LGMN LIMS1 LIPC LMAN2 LMNA LNPEP LPA LPL LRP1 LRP1B LRPPRC LRRC32 LRRC57 LTA4H LTBP1 LTF LUM LY6G6F LYN LYZ MACROH2A1 MADCAM1 MAMDC2 MAN1A1 MAN2A1 MAPK1 MAPRE1 MAPRE2 MARCKS MARCO MASP1 MASP2 MATN2 MATR3 MBL2 MDH1 MDH2 MEGF8 MEGF9 MFGE8 MFSD1 MFSD2B MGLL MIF MLEC MME MMP9 MMRN1 MMRN2 MOB1B MOGS MPO MPP1 MSN MST1 MTHFD1 MTPN MTTP MUC1 MUC16 MUC17 MUC2 MUC3A MUC5B MVP MYADM MYCT1 MYH9 MYL12A MYL6 MYL9 NAP1L1 NAPA NAPG NCAM1 NCK2 NCKAP1 NCKAP1L NEDD1 NEDD4 NHERF1 NHERF2 NID1 NID2 NME2 NONO NOP2 NOTCH1 NOTCH2 NOTCH3 NOTCH4 NPM1 NRDC NT5E NUCB1 NUCLEOLIN NUDC NUTF2 OAF OIT3 OLFM1 OLFM4 ORM1 ORM2 OVGP1 P2RX1 P4HB PA2G4 PABPC1 PARK7 PARVB PCBP1 PCBP2 PCMT1 PCNA PCSK6 PCSK9 PCYOX1 PDCD10 PDCD6 PDCD6IP PDE5A PDGFB PDGFC PDIA3 PDIA4 PDIA5 PDIA6 PDLIM1 PDLIM5 PDLIM7 PEAR1 PEBP1 PECAM1 PEF1 PF4 PF4V1 PFAS PFKL PFN1 PGAM1 PGD PGK1 PGLYRP2 PGM1 PHB1 PHB2 PHGDH PI16 PIGR PIP PIP4P2 PKD1 PKHD1L1 PKM PKP1 PLA2G12B PLA2G4A PLA2G7 PLAUR PLBD1 PLEC PLEK PLEKHB2 PLG PLIN1 PLOD1 PLP2 PLSCR1 PLTP PLVAP PLXDC2 PLXNB2 PNP PODXL PON1 PON3 POSTN PPA1 PPBP PPIA PPIB PPIC PPP1CA PPP1CB PPP1CC PPP3R1 PRDX1 PRDX2 PRDX3 PRDX5 PRDX6 PRG2 PRG4 PRKAR1A PRKCB PRKCSH PRKDC PROS1 PRPS1 PRSS23 PSAP PSMA2 PSMA3 PSMA5 PSMA6 PSMA7 PSMB3 PSMB4 PSMB6 PSME1 PSME2 PTBP1 PTGDS PTGFRN PTGR1 PTMS PTP4A2 PTPN6 PTPRA PTPRB PTPRC PTPRF PTPRG PTPRJ PTPRZ1 PTTG1IP PTX3 PXDN PYGM PZP QSOX1 RAB10 RAB11B RAB14 RAB18 RAB1A RAB1B RAB21 RAB27B RAB32 RAB35 RAB37 RAB3C RAB5B RAB5C RAB6A RAB6B RAB7A RAB8A RAB8B RAC1 RAC2 RAD23B RALA RALB RAN RAP1A RAP1B RAP2B RARS1 RASA3 RASGRP2 RBP4 RCN1 RDX REEP5 REG1A RELN RGS10 RHAG RHCE RHEB RHOA RHOC RHOF RHOG RNASE3 RNH1 RP2 RPL10A RPL12 RPL13A RPL14 RPL15 RPL17 RPL18 RPL18A RPL22 RPL23 RPL30 RPL31 RPL37A RPL4 RPL5 RPL6 RPL8 RPL9 RPLP0 RPLP2 RPS10 RPS12 RPS14 RPS15 RPS15A RPS2 RPS23 RPS24 RPS26 RPS27A RPS3 RPS3A RPS4X RPS5 RPS6 RPS8 RPSA2 RRAS RRM1 RSL1D1 RSU1 RTN4 RTRAF RUNDC3A S100A10 S100A11 S100A12 S100A4 S100A6 S100A7 S100A8 S100A9 SAA1 SAA2 SAA4 SAR1A SCFD1 SCGB3A1 SCP2 SDC1 SDCBP SDF4 SELENOP SELL SELP SELPLG SERPINA1 SERPINA10 SERPINA11 SERPINA3 SERPINA4 SERPINA5 SERPINA6 SERPINA7 SERPINB1 SERPINB5 SERPINB6 SERPINC1 SERPIND1 SERPINE1 SERPINE2 SERPINF1 SERPINF2 SERPING1 SFPQ SFTPA1 SFTPB SFTPD SH3BGRL SH3BGRL2 SH3BGRL3 SHBG SHMT2 SIL1 SKAP2 SLC14A1 SLC16A3 SLC1A5 SLC25A5 SLC25A6 SLC29A1 SLC2A1 SLC2A3 SLC31A1 SLC37A1 SLC38A10 SLC3A2 SLC43A3 SLC44A1 SLC44A2 SLC45A1 SLC4A1 SLC6A6 SLC7A1 SLC9A1 SLCO2A1 SLPI SMIM1 SMIM5 SMS SNAP23 SNCA SNED1 SOD1 SOD3 SORT1 SPARC SPARCL1 SPATA17 SPN SPP2 SPRR2E SPTA1 SPTAN1 SPTB SPTBN1 SRC SRGN SRI SSB SSBP1 SSC5D SSR1 ST13 ST3GAL6 ST8SIA4 STAM STARD3NL STEAP3 STIP1 STK10 STK24 STK26 STOM STX11 STX12 STX4 STX7 STX8 STXBP2 STXBP3 SULT1A3 SUSD1 SUSD3 SVEP1 SVIP SYNCRIP SYNGR2 TAGLN2 TALDO1 TARS3 TBC1D30 TBXAS1 TCP1 TESC TF TFF3 TFG TFPI TFRC TGFB1 TGFB1I1 TGFBI THBD THBS1 THBS4 THY1 TIMP1 TIMP3 TJP2 TKFC TKT TLN1 TM4SF1 TM9SF2 TMBIM1 TMED10 TMEM50A TMEM50B TMEM87B TMEM9B TMSB4X TNC TNIK TNN TNXB TOLLIP TOR2A TOR3A TPI1 TPM1 TPM3 TPM4 TPP1 TPST2 TPT1 TREML1 TRIM28 TRIM58 TRPC6 TSPAN14 TSPAN15 TSPAN2 TSPAN32 TSPAN33 TSPAN5 TSPAN7 TSPAN9 TTN TTR TTYH3 TUBA1B TUBA1C TUBA4A TUBA8 TUBB TUBB1 TUBB4B TWF2 TXN TXNDC17 TXNDC5 TXNRD1 U2AF2 UBA1 UBA2 UBA5 UBASH3B UBE2N UGGT1 UGP2 UMAD1 UMOD UNC13D UPF1 UQCRC1 UXS1 VAMP3 VAMP5 VAMP7 VAMP8 VASP VAT1 VCAM1 VCAN VCL VCP VDAC1 VDAC2 VDAC3 VIM VNN1 VPS28 VPS35 VPS37B VTA1 VTI1B VTN VWF WARS1 WASF2 WASF3 WBP2 WDR1 WDR77 WRAP73 XDH XPNPEP2 XPO1 XRCC6 XYLT2 YBX1 YWHAB YWHAE YWHAG YWHAH YWHAQ YWHAZ ZYX
Column: 41417_2024_854_MOESM2_ESM.xlsx-Supplementary_Table_1-Unnamed_1

Paper: PMC11772248
